Paper: PMC12355255
Gene lists read by software from the paper's tables and supplementary files (Rummagene). Names were converted to human gene symbols, whatever the organism studied; row order is not kept.

Column: ao5c03945.nxml-2-Unnamed_3
Genes (5): IL5 CXCL9 CCL5 IL15 IL10

Column: ao5c03945.nxml-2-Unnamed_6
Genes (5): CD40 IL10 CCL2 SPP1 IL2

Column: ao5c03945.nxml-2-Unnamed_8
Genes (6): MIF IL13 IL4 CRP PF4 ICAM1

Column: ao5c03945.nxml-3-Protein
Genes (14): CD163 CXCL13 TNFSF11 CD14 IL4 CRP TREM1 IL18 TIMP1 GDF2 CD40 CHI3L1 IL10 CD109

Column: ao5c03945.nxml-5-Humeral_Head_Bias
Genes (6): CHI3L1 IL17A CD14 CD109 CD40 CD163

Column: ao5c03945.nxml-6-Feature_1
Genes (8): IL6 VEGFA FRZB CD40 CD163 IL11 IL17F ICAM1
